Paper: PMC12425829
Source: Rummagene, which extracts columns of genes from supplementary tables. Genes are given as human symbols even where the study used another organism, and not in the table's order.

Column: jpps-28-14708.nxml-TABLE_3-Other_genes
Genes (13): CYP1A2, CYP2B6, CYP2C19, CYP2C9, CYP3A4, CYP3A5, CYP4F2, DPYD, HLA-B, NUDT15, SLCO1B1, TPMT, VKORC1
